Source: Rummagene, which extracts columns of genes from supplementary tables. Genes are given as human symbols even where the study used another organism, and not in the table's order.

Genes (389): ABR ACE ACTN2 ACTR3 ADAR ADCY1 ADCY3 ADCY6 ADCY7 ADCY9 ADORA1 ADORA2B AFDN AGO2 AHSP AKT3 AMPH ANPEP AP1M1 AP1S2 AP2A1 AP3D1 APOBEC3B APOBEC3H ARAF ARHGAP35 ARHGAP5 ARPC5 ARRB1 ASAP1 ASAP2 ATF2 ATP7A BCL11B BIN1 BIRC2 BMPR1A BRAF C3 C7 C8B CACTIN CAMK1D CAV1 CBFB CCL26 CCR1 CCR6 CCR8 CD19 CD200 CD226 CD247 CD27 CD276 CD36 CD37 CD38 CD3G CD4 CD44 CD46 CD47 CD52 CD58 CD6 CD63 CD74 CD81 CD82 CD84 CD86 CDH5 CDK10 CDK13 CFH CHD7 CIITA CKLF CLDN11 CLPTM1 CLTC COL1A1 CRHR1 CRTAM CSF2RA CTNNBL1 CXCL9 CXCR3 DAPK3 DCAF1 DCTN6 DEFB119 DEFB123 DLG1 DOCK1 DTX1 DYNC1I1 EDA EIF2AK2 ELK4 EML1 ENPP2 EOMES EPB42 EPHA2 EPOR EPRS1 ERBIN ERCC1 ETV2 EXOC6 EZR F11 F2 F2R FASLG FCGR1A FCRL5 FERMT3 FGB FGFR1 FGR FLI1 FLT3 FLT3LG FN1 FNIP1 FOXO3 FYN GAB2 GABPA GALNT2 GATA3 GLI3 GNAI2 GNAS GNB5 GNG12 GNG2 GNG4 GPLD1 GPR68 GRB14 GRK2 GRK3 GRK4 GRK5 GRK6 GSN GUCY1A1 HDAC9 HHEX HIF1A HLA-C HLA-DMA HSP90B1 HSPA4 HSPA8 HSPH1 ICAM1 ICOSLG IDO1 IFITM1 IFNAR1 IFNAR2 IGF1 IGF1R IGF2 IKBKB IKZF1 IKZF3 IL15 IL16 IL6R INPP5D IRAK1 IRAK3 IRAK4 IRF8 ITGA2 ITGA4 ITGA6 ITGA9 ITGAL ITGB1 ITGB2 ITPKB ITPR3 JAK2 JAK3 JAM2 JARID2 KAT6A KCNAB2 KIT KLRC1 KMT2A KMT2E KRAS LAMP1 LCP2 LGALS1 LGALS8 LGR4 LMO2 LRP6 LTBR LYL1 MAP2K4 MAP2K6 MAP3K1 MAP3K7 MAPK1 MAPK10 MAPK9 MARCKSL1 MB MECOM MED1 MEN1 MICB MLST8 MMP2 MMP9 MPO MRC1 MSH3 MSN MTUS1 MX1 MYH9 MYL11 MYLK2 MYO1E NBN NCF4 NECTIN1 NF1 NFKB1 NFKB2 NHEJ1 NKAP NLRC5 NLRP3 NR1D1 NR1H3 PAK1 PAK5 PARD3 PATZ1 PAXIP1 PDE2A PDE4D PFDN1 PIK3CA PIK3CB PIK3R1 PIK3R5 PIP4K2A PLA2G4A PLA2G4F PLAUR PLCB4 PLCL2 PLD1 PLG PLPP3 POLR2K POLR3A POLR3GL PPM1B PPP3CA PPP3CC PRDM1 PREX1 PRKACA PRKCB PRKCD PRKCE PRKCG PRKCQ PRKCZ PRMT1 PRNP PSMB8 PSMD13 PTEN PTGER3 PTK2B PTPRJ PVR PYGO1 RAB8A RABGAP1L RAC2 RARRES2 RASSF2 RB1 RBP1 RBP4 RC3H1 RCOR1 RIPK1 RNASEL RNF168 RNF19B RNF216 ROCK2 RPA1 RUNX1 SAMD9 SASH3 SATB1 SEMA4A SH2B3 SHC1 SHC4 SIRT1 SIX4 SKAP2 SLAMF1 SLC37A4 SMAD2 SMARCA4 SOD2 SOS1 SOS2 SPEN SPN SPPL2A SPTB SRC SRF STAT3 STAT5A STAT5B STAT6 STIM1 SUGT1 SYK TAB2 TAB3 TAP1 TARBP2 TCF21 TCF3 TCF7 TEC TESC TFE3 TFEB TGFB1 TGFBR2 TGFBR3 THOC5 TIAM1 TIRAP TLN2 TLR7 TMOD3 TNRC6C TPD52 TRAF2 TRAF6 TRIM25 TRIM27 TRIM38 TSPAN6 TXNRD2 UBA52 UBASH3A VAV3 VEGFA VHL VIPR1 VTCN1 VWF WASL WNT4 XCR1 YWHAB ZBP1 ZBTB16 ZBTB24 ZBTB46 ZC3HAV1 ZFAT ZNF16
Column: Table_8.XLSX-Table_S8-Unnamed_11
Caption: known and 272 novel miRNAs through integrated analysis, presenting a negatively correlated expression pattern (**Supplementary Table 8**)  Click here for additional data file

Genes (817): ABR ACE ACTB ACTG1 ACTN1 ACTN2 ACTN4 ACTR1A ACTR2 ACTR3 ADAM17 ADAM9 ADAR ADCY1 ADCY2 ADCY3 ADCY5 ADCY6 ADCY7 ADCY9 ADORA1 ADORA2B AFDN AGO1 AGO2 AHCYL1 AHSP AIF1 AKT3 AMPH ANGPT1 ANLN ANPEP ANXA1 ANXA3 AP1G1 AP1M1 AP1S1 AP1S2 AP2A1 AP2M1 AP3B1 AP3D1 APBB1IP APC APOBEC3B APOBEC3F APOBEC3H APOD ARAF ARHGAP35 ARHGAP5 ARHGEF1 ARHGEF12 ARPC1A ARPC1B ARPC3 ARPC5 ARPC5L ARRB1 ARTN ASAP1 ASAP2 ASAP3 ATF2 ATP7A B4GALT1 BATF2 BCAR1 BCL10 BCL11A BCL11B BCL6 BDKRB2 BID BIN1 BIRC2 BIRC3 BLM BMI1 BMPR1A BRAF C1QA C1QB C1QBP C1QC C1S C3 C3AR1 C5AR1 C5AR2 C7 C8B CACTIN CAMK1D CAMK4 CANX CARD11 CARMIL2 CAV1 CBFB CBLB CCL19 CCL21 CCL25 CCL26 CCL5 CCND3 CCR1 CCR5 CCR6 CCR8 CCR9 CD164 CD19 CD1D CD200 CD226 CD24 CD247 CD248 CD27 CD276 CD34 CD36 CD37 CD38 CD3E CD3G CD4 CD44 CD46 CD47 CD5 CD52 CD53 CD58 CD59 CD6 CD63 CD68 CD69 CD7 CD74 CD81 CD82 CD84 CD86 CD8A CD8B CD93 CD96 CD99 CDC42 CDH5 CDK10 CDK13 CDK5 CDK6 CDKN1A CDKN2B CFB CFD CFH CHD2 CHD7 CHGA CHRNA7 CHST3 CIAPIN1 CIITA CITED2 CKLF CLCF1 CLDN1 CLDN11 CLPTM1 CLTC CLXN CMTM7 CNIH1 COL1A1 COL1A2 COL3A1 COLEC12 CREB3 CRHR1 CRK CRTAM CSF1 CSF1R CSF2RA CST7 CTNNA1 CTNNA2 CTNNB1 CTNNBL1 CTNND1 CTPS1 CTSB CTSK CTSS CX3CR1 CXCL10 CXCL16 CXCL9 CXCR3 CXCR6 CYBB CYFIP1 DAB2IP DAPK1 DAPK3 DAXX DCAF1 DCTN6 DDIAS DDIT4 DDX3X DDX41 DEFB119 DEFB123 DHPS DHX58 DLG1 DOCK1 DOCK2 DOCK7 DTX1 DYNC1I1 DYRK3 EBP EDA EDNRB EEF2 EFNB1 EIF2AK2 ELK4 EML1 EMP2 ENPP2 EOMES EPB42 EPHA2 EPHB3 EPOR EPRS1 ERBB2 ERBIN ERCC1 ETV2 EXO1 EXOC6 EXOSC4 EXOSC5 EZR F10 F11 F11R F13A1 F2 F2R F3 FAS FASLG FCGR1A FCGR3A FCRL5 FERMT3 FGB FGF9 FGFR1 FGR FLCN FLI1 FLT3 FLT3LG FN1 FNIP1 FOS FOXO3 FYN FZD7 FZD8 GAB2 GABPA GALNT2 GATA3 GCNT3 GCSAM GLI3 GLO1 GNA13 GNAI2 GNAI3 GNAQ GNAS GNB2 GNB3 GNB4 GNB5 GNG11 GNG12 GNG2 GNG4 GPC3 GPLD1 GPR68 GPRC5B GRAP2 GRB14 GRK2 GRK3 GRK4 GRK5 GRK6 GSN GUCY1A1 HCK HCLS1 HDAC9 HES1 HHEX HIF1A HLA-C HLA-DMA HOXB3 HOXB6 HSP90AB1 HSP90B1 HSPA1A HSPA2 HSPA4 HSPA6 HSPA8 HSPD1 HSPH1 ICAM1 ICAM2 ICOS ICOSLG ID2 IDO1 IFI30 IFIH1 IFIT5 IFITM1 IFNAR1 IFNAR2 IFNGR2 IGF1 IGF1R IGF2 IKBKB IKBKE IKZF1 IKZF3 IL11RA IL15 IL16 IL18 IL27RA IL2RA IL6R IL6ST IL7 INPP5D IRAK1 IRAK3 IRAK4 IREB2 IRF1 IRF3 IRF5 IRF7 IRF8 ITCH ITGA2 ITGA3 ITGA4 ITGA5 ITGA6 ITGA9 ITGAL ITGAX ITGB1 ITGB2 ITGB7 ITK ITPKB ITPR2 ITPR3 JAG1 JAK2 JAK3 JAM2 JAM3 JAML JARID2 JMJD6 JUN KAT6A KCNAB2 KDR KIT KITLG KLC1 KLHL6 KLRC1 KMT2A KMT2E KRAS LAMP1 LAX1 LCP2 LDB1 LGALS1 LGALS8 LGR4 LMO2 LMO4 LPXN LRP6 LRRC17 LTB LTBR LTF LY96 LYL1 LYN MAEA MALT1 MAP2K2 MAP2K4 MAP2K6 MAP3K1 MAP3K5 MAP3K7 MAPK1 MAPK10 MAPK8 MAPK9 MARCKS MARCKSL1 MB MECOM MED1 MEIS1 MEN1 MERTK MIA3 MICB MLST8 MME MMP2 MMP9 MPO MRC1 MSH3 MSH6 MSN MTUS1 MX1 MX2 MYC MYD88 MYH9 MYL10 MYL11 MYLK MYLK2 MYO1E MYO1F MYO1G NBN NCF1 NCF4 NCKAP1 NCKAP1L NDFIP1 NECTIN1 NEDD4 NF1 NFATC2 NFKB1 NFKB2 NFKBIA NFKBIB NFYA NFYB NFYC NHEJ1 NKAP NLRC3 NLRC5 NLRP3 NOTCH2 NR1D1 NR1H3 NRAS NRP2 NRROS NTRK1 OCLN OGT OSTM1 OTUD5 P2RX1 PAK1 PAK2 PAK4 PAK5 PAK6 PAOX PARD3 PATZ1 PAWR PAXIP1 PBX1 PDE2A PDE4D PDE5A PDGFB PDGFRA PDIA3 PELI1 PELI3 PFDN1 PI4K2A PIK3CA PIK3CB PIK3CD PIK3R1 PIK3R5 PIN1 PIP4K2A PIP5K1C PLA2G4A PLA2G4F PLAT PLAUR PLCB1 PLCB4 PLCG1 PLCG2 PLCL2 PLD1 PLEKHA1 PLG PLPP3 PLVAP PM20D1 PMAIP1 POLR2F POLR2K POLR3A POLR3B POLR3C POLR3GL POLR3H PPM1B PPP1CB PPP1R12A PPP3CA PPP3CC PPP3R2 PRAM1 PRDM1 PRDX1 PREX1 PRF1 PRKACA PRKCB PRKCD PRKCE PRKCG PRKCI PRKCQ PRKCZ PRKG1 PRMT1 PRNP PROS1 PSMA1 PSMA2 PSMA3 PSMA4 PSMA5 PSMA6 PSMA7 PSMB2 PSMB8 PSMC5 PSMD11 PSMD13 PSME1 PSME2 PSME3 PTEN PTGER3 PTGER4 PTGS2 PTK2B PTPN22 PTPN6 PTPRC PTPRJ PTX3 PVR PYGO1 RAB8A RABGAP1L RABGEF1 RAC2 RAF1 RARA RARRES2 RASSF2 RB1 RBM15 RBP1 RBP4 RBPJ RC3H1 RC3H2 RCOR1 RELA RFX5 RFXAP RIC1 RIGI RIPK1 RIPK2 RNASEL RNF125 RNF168 RNF19B RNF216 ROCK1 ROCK2 ROGDI RORA RPA1 RPL13A RPL22 RPL35 RPL39 RPS19 RPS6 RSAD2 RTKN2 RUNX1 RUNX2 S100B SAMD9 SAMHD1 SAR1B SASH3 SATB1 SCIN SCN11A SEC61A1 SEC61B SELENOS SEMA4A SERPINA5 SERPING1 SH2B3 SH2D1A SH2D1B SHC1 SHC4 SIGLEC15 SIRT1 SIX1 SIX4 SKAP2 SLAMF1 SLC25A38 SLC37A4 SLC40A1 SLC7A5 SMAD2 SMARCA4 SMPD3 SNAP23 SOD1 SOD2 SOS1 SOS2 SOX4 SPEN SPHK2 SPN SPPL2A SPTB SRC SRF SRSF4 SSBP3 STAT1 STAT3 STAT5A STAT5B STAT6 STIM1 STK11 STK3 STOML2 STXBP2 STXBP3 SUGT1 SWAP70 SYK SYNCRIP TAB1 TAB2 TAB3 TAP1 TAP2 TARBP2 TAS2R42 TBK1 TBKBP1 TBX21 TCF21 TCF3 TCF7 TEC TEK TESC TFE3 TFEB TGFB1 TGFBR1 TGFBR2 TGFBR3 THBD THBS1 THBS4 THEM4 THEMIS2 THOC1 THOC5 THRA THY1 TIAM1 TICAM1 TINAGL1 TIPARP TIRAP TKFC TLN2 TLR4 TLR7 TMEM190 TMOD3 TNFRSF1A TNFRSF4 TNRC6C TOB2 TPD52 TRAF2 TRAF6 TRIL TRIM25 TRIM27 TRIM38 TRIM56 TRIP6 TRPM4 TSC22D3 TSPAN6 TUBB TWSG1 TXNRD2 TYROBP UBA52 UBASH3A UBB UNC13D UNC93B1 VAMP8 VASP VAV1 VAV2 VAV3 VEGFA VEGFC VHL VIPR1 VTCN1 VWF WAS WASF3 WASL WIPF1 WNT3A WNT4 WNT5A XBP1 XCL1 XCR1 XPC XRCC5 YWHAB ZBP1 ZBTB16 ZBTB24 ZBTB32 ZBTB46 ZC3HAV1 ZEB1 ZFAT ZFP36L1 ZNF16 ZNF862
Column: Table_3.XLSX-Sheet1-Unnamed_12
Caption: 2C. For a detailed list of all these mRNAs and their expression levels, see **Supplementary Table 3**  Click here for additional data file

Paper: PMC8185144
